Paper: PMC3056271
Source: Rummagene, which extracts columns of genes from supplementary tables. Genes are given as human symbols even where the study used another organism, and not in the table's order.

Column: v1.xml-Table_3-CombinedT2DM-ESRD_n_1674_Controls_n_1719; v1.xml-Table_4-Unnamed_3; v1.xml-Table_5-Unnamed_3
Genes (14): APOL3, AUH, GRIK2, LIMK2, MMS22L, MYH9, NAV3, OR2L13, RNF185, RPS12, SASH1, SFI1, TPM1, UNC5C
